Paper: PMC10572448
Source: Rummagene, which extracts columns of genes from supplementary tables. Genes are given as human symbols even where the study used another organism, and not in the table's order.

Column: foods-12-03575.nxml--Hub_Gene
Caption: was used to visualize the molecular interactions between the proteins and ligands. The summarized **Table 1**  Selection of PDB IDs refined for homo sapiens species for the identified vibrant genesPIK3R1MAPK1LYNSRCEGFRPTPN11STAT3HRAS
Genes (8): LYN, MAPK1, STAT3, PTPN11, PIK3R1, HRAS, SRC, EGFR
